Paper: PMC12640736
Source: Rummagene, which extracts columns of genes from supplementary tables. Genes are given as human symbols even where the study used another organism, and not in the table's order.

Column: fgene-16-1677311.nxml-TABLE_1-Gene_variant
Genes (9): JUP, CACNA1C, SCN5A, KCNQ1, DSG2, RBM20, PKP2, ANK2, FHL1

Column: Table1.xlsx-Tab_S1-Unnamed_8
Genes (7): RBM20, KCNQ1, ANK2, DSG2, CACNA1C, FHL1, SCN5A

Column: Table1.xlsx-Tab_S1-Unnamed_20
Genes (6): ANK2, SCN5A, ACTC1, JUP, PLN, PKP2
